Paper: PMC10868087
Gene lists read by software from the paper's tables and supplementary files (Rummagene). Names were converted to human gene symbols, whatever the organism studied; row order is not kept.

Column: 13073_2024_1301_MOESM1_ESM.xlsx-S1_All_cases-Unnamed_5
Genes (138): ABCA4, ACADS, ACTG2, ALG6, AMER1, ANKRD11, AP2S1, APC, ARMC5, ARX, ATM, ATN1, ATP2A2, ATXN1, ATXN3, AVP, AVPR2, BCHE, BTD, C9orf72, CACNA1A, CACNA1F, CASR, CDH1, CEP290, CFTR, CHD7, CHST6, CLCN1, CNBP, COL2A1, CPT2, CRPPA, CTDP1, CYP11B1, CYP17A1, CYP21A2, DMPK, DNM2, DPYD, EYA1, EYS, F11, F2, F5, F7, FBN1, FGA, FGB, FGD1, FGG, FH, FLCN, FLG, FMO3, FMR1, FXN, GALT, GATA2, GATA3, GJB2, HNF1B, HR, HTT, ITPA, KIF11, KIT, KRT16, KRT86, LEMD3, LHCGR, LMX1B, LZTR1, MEN1, MITF, MLH1, MPZ, MSH2, MSH6, MT-ND1, MT-ND4, MT-ND6, MTHFR, MYH9, NDP, NF1, NOG, NOP56, NSD1, OPA1, OTC, OTOA, PABPN1, PAH, PAX3, PHKA2, PMM2, PMP22, PMS2, POLE, POLG, PRKCSH, PROC, PRPH2, PRSS1, PTCH1, PTEN, PTPN11, PYGM, RAD51C, RBM8A, REEP1, RYR1, SCN4A, SEC63, SHOX, SLC12A3, SLC26A4, SLC3A1, SLC5A2, SLCO2A1, SMN1, SPAST, SPINK1, STK11, STRC, STS, TBX4, TGM5, TMEM70, TP63, TPMT, TRAPPC2, TSC2, TTN, UGT1A1, USH2A, VWF

Column: 13073_2024_1301_MOESM1_ESM.xlsx-S2_All_variants-Unnamed_16
Genes (472): AARS1, ABCA4, ABCC6, ABCD1, ACADS, ACAN, ACD, ACTB, ACTG1, ACTG2, ACTL6B, ADAMTSL4, ADGRV1, AGTR1, ALG6, AMER1, ANKRD11, AP2S1, APC, APTX, ARHGEF10, ARHGEF9, ARID1B, ARID2, ARMC5, ARX, ASH1L, ASPH, ASXL2, ASXL3, ATM, ATN1, ATP1A3, ATP2A2, ATP2B2, ATP6V1B1, ATP7A, ATRX, ATXN1, ATXN2, ATXN3, ATXN7, AVP, AVPR2, BBS1, BBS12, BCHE, BCKDHA, BEST1, BLM, BMP4, BMP6, BRAF, BRCA1, BRCA2, BRPF1, BRWD1, BSCL2, BTD, C3, C9orf72, CACNA1A, CACNA1E, CACNA1F, CACNA1G, CAMK2A, CAMK2B, CAMTA1, CARD11, CASR, CD46, CDH1, CDH23, CDK13, CDX2, CEP290, CEP83, CFAP410, CFB, CFH, CFHR1, CFHR5, CFI, CFTR, CHAMP1, CHD2, CHD3, CHD7, CHD8, CHEK2, CHRNA1, CHST6, CIC, CLCN1, CLCN4, CLN8, CLTC, CNBP, CNGA3, CNGB3, COCH, COL12A1, COL1A1, COL2A1, COL4A3, COL4A4, COL4A5, COL9A3, COLQ, CPT2, CREBBP, CRPPA, CTDP1, CTNNB1, CYP11B1, CYP17A1, CYP21A2, DCTN1, DDHD1, DDX3X, DEAF1, DHCR7, DHX30, DLG3, DLG4, DMD, DMPK, DNM2, DOCK3, DPYD, DSP, DYNC1H1, DYNC2H1, DYNC2I1, EBF3, ECM1, EDA, EDNRB, EFL1, EFTUD2, EP300, ERAL1, EYA1, EYA4, EYS, F11, F2, F5, F7, F8, FAM161A, FAS, FBN1, FBN2, FBXO11, FDFT1, FGA, FGB, FGD1, FGFR2, FGFR3, FGG, FH, FKRP, FLCN, FLG, FMO3, FMR1, FOXG1, FOXP2, FREM1, FRMD7, FRMPD4, FTL, FTO, FXN, FZD4, GABRB3, GABRG2, GALC, GALT, GANAB, GATA2, GATA3, GATA4, GATAD2B, GCH1, GDI1, GJA8, GJB1, GJB2, GLA, GNAS, GNPTAB, GNRHR, GRIN2B, GSDME, GUCY2D, H1-4, HCN1, HFE, HIVEP2, HJV, HNF1B, HNRNPK, HR, HSPB8, HTT, HUWE1, HYDIN, IGHMBP2, ILDR1, IMPG1, IQCB1, ITPA, KAT6A, KBTBD13, KCND3, KCNE2, KCNH2, KCNQ1, KCNQ2, KCNQ5, KCNV2, KDM5C, KIAA0586, KIF11, KIF1A, KIF21B, KISS1R, KIT, KMT2A, KMT2C, KMT2D, KMT5B, KPTN, KRAS, KRT16, KRT86, LAMA4, LEMD3, LHCGR, LMNA, LMX1B, LOXHD1, LRRC7, LRSAM1, LZTR1, MATN3, MAX, MBD5, MECP2, MED12, MED13, MED25, MEFV, MEIS2, MEN1, MFN2, MFRP, MITF, MLH1, MME, MSH2, MSH6, MSX1, MT-ATP6, MT-CYB, MT-ND1, MT-ND4, MT-ND6, MTHFR, MTOR, MUTYH, MYBPC3, MYCN, MYH2, MYH7B, MYH9, MYO15A, MYT1L, NAA15, NDP, NDUFAF3, NEFL, NEXMIF, NF1, NIPBL, NOG, NOP56, NOTCH1, NPHP1, NPHS2, NR2E3, NR2F1, NSD1, OBSCN, OPA1, OPHN1, OPN1LW, OPN1MW, OTC, OTOA, OTOGL, PABPN1, PAH, PALB2, PAX3, PAX6, PDE6B, PDE6H, PHEX, PHIP, PHKA2, PIK3CA, PIK3R2, PKD1, PKD2, PLN, PMM2, PMP22, PMS2, POGZ, POLE, POLG, POR, POU4F3, PPM1D, PPP1R15B, PPP2R1A, PPP2R5D, PRKCSH, PROC, PRPF8, PRPH2, PRR12, PRRT2, PRSS1, PTCH1, PTEN, PTPN11, PTPRQ, PUF60, PYGM, QKI, RAB3GAP2, RAD51C, RAD51D, RAI1, RBM8A, REEP1, RIPOR2, RP1, RPGR, RPS6KA3, RUNX1, RUNX2, RYR1, RYR2, SACK1G, SCN10A, SCN11A, SCN1A, SCN2A, SCN2B, SCN3A, SCN3B, SCN4A, SCN4B, SCN7A, SCN8A, SCN9A, SDHA, SDHB, SDHD, SEC63, SERPINC1, SETD1A, SETD5, SF3B1, SF3B4, SGCE, SGCG, SHANK3, SHOC2, SHOX, SIN3A, SLC10A7, SLC12A3, SLC26A4, SLC34A3, SLC37A4, SLC3A1, SLC40A1, SLC5A2, SLC6A1, SLCO2A1, SMARCC2, SMN1, SMPX, SNRNP200, SOX5, SP110, SPAST, SPINK1, SRCAP, SRY, STIM1, STK11, STRC, STS, STXBP1, SYNE1, TACR3, TANGO2, TBR1, TBX22, TBX4, TCF20, TCF3, TECTA, TGFBI, TGM5, TH, THOC6, THPO, TK2, TMEM106B, TMEM70, TMPRSS3, TP53, TP63, TPM2, TPMT, TPP1, TPRN, TRAPPC2, TRIP12, TRPV4, TSC2, TSEN54, TTN, TTR, TUBA1A, TUBB, TUBB3, TUBB4A, TWIST1, TWNK, TYR, UBE3A, UBE3B, UBQLN2, UGT1A1, UNC13A, USH1C, USH2A, USP7, USP9X, VAMP2, VARS2, VCAN, VWF, WASF1, WDR73, WFS1, WNT10A, ZBTB18, ZC4H2, ZEB1, ZNF292, ZNF711
